Source: Rummagene, which extracts columns of genes from supplementary tables. Genes are given as human symbols even where the study used another organism, and not in the table's order.

Genes (10): H2BC17, HNRNPC, HNRNPK, KRT1, KRT10, KRT9, NPM1, PRDX2, PTMS, TPI1
Column: 40902_2021_Article_314.nxml--Gene_name
Caption: In proteomic analysis, the expression of keratin **1**  The results of two-dimensional electrophoresis and Q-tofHNRPKKRT9HNRPCKRT1TPI1PTMSPRDX2UbcS100NPM1H2BFNKRT10

Paper: PMC8325742
